Gene lists read by software from the paper's tables and supplementary files (Rummagene). Names were converted to human gene symbols, whatever the organism studied; row order is not kept.

Genes (25): PIGR CTSE SLC34A2 VTCN1 SPON1 SPINK1 ASS1 BCAM CEACAM5 CRABP2 AGR2 PRR15 LGALS4 MEX3A PPM1H CDKN2A REG4 IL4I1 OLFM4 RDH10 HGD SNCG PRODH LEFTY1 STRA6
Column: main.nxml-Table_1-Protein_accession

Genes (17): TRIM2 CAPS PSAT1 AOC3 PAEP FCGBP OGN PRODH SPINK1 TFF1 AGR2 CYP4X1 MT1G PDLIM3 SPATA18 LEFTY1 DEGS1
Column: main.nxml-Table_2-Protein_accession

Genes (18): CAPS KRT23 CRABP1 CYP4X1 COL1A1 S100A1 CRIP1 SNCG MZB1 PAEP ABRACL MT1G AKR1B10 BAIAP2L1 WFDC2 SPINK1 MX1 OGN
Column: main.nxml-Table_2-Protein_symbol

Genes (481): LDHD CLDN11 PLCXD3 IFIT3 FOXL2 ADAMDEC1 ALDH3A1 PROM1 TRIM2 CDK1 SCIN GNG3 GATM DKK3 PTBP2 ASL ANXA4 HBG2 DHCR24 CRABP2 HLA-B MAP4K1 PARP1 TINAGL1 CST3 CHIT1 UBE2L6 ATRN SBSPON TK1 ANXA8L1 HMGA1 TTC39A ANG SERPINA7 UBE2S MPP7 SERPINA1 VILL SPINT2 ITGA2 CALML4 ABCC2 ACOT11 NUSAP1 SYTL1 LAMC1 BPIFB1 IFIT2 SERPINA5 CD34 CA9 ROPN1L EFEMP1 PTK6 MUC6 AGT ORM1 LRG1 TNFAIP2 SOD3 SCARB1 MYH11 C1orf116 COL15A1 BMP3 OAS3 CDH6 SERPINB3 TTC38 MANSC1 MRGPRF RBPMS USP28 MCM5 PRSS54 CCDC6 LAMB1 QPCT RNASET2 ADH1C KIFC1 PPP1R12B KPNA2 NDNF CMA1 LYPD3 ZCCHC18 UGDH CEACAM5 CFD AIFM1 ACSL5 FBLN5 SMIM22 ABHD17C BTNL9 CHRAC1 ENOSF1 SCGB2A1 TIMP1 FUCA1 AFM SACK1E SERPINB5 STC1 ADAP1 TRIP13 SYTL2 SRPX VNN1 HIP1R CDH11 BGN CEACAM1 BTD ST3GAL4 LAMA4 UBE2E1 OLFM4 CTH TFPI SPINK5 HGD SNED1 ECHDC3 F9 CTSE PTX3 MAOA TRIM16 FLRT3 ETFRF1 CD48 GAMT CRYGD MEIS1 VIT SERPIND1 GALNT16 OLFML1 MGAT3 IFI27 TSPYL5 CKMT1A MYEF2 MAOB TSPAN8 PBLD FCGBP ITIH4 SLC44A4 BCAM CRMP1 CHD9NB OAS2 LEFTY1 MZB1 DNAAF3 A1BG MUC4 CP B3GNT7 ALPP NCCRP1 LGALS4 ARSL GPD1 GDF15 ITGB8 LAD1 PLS1 SFRP4 ALDOB OR51A2 FUT6 TUB CPQ TP53 TF TFF2 DHPS FABP1 SPATA18 CYGB SDC2 SULT2B1 F12 FCGR3B SSBP1 LYVE1 CFB INPP4B TNKS2 LCN2 FAM3D LAMA1 CNDP1 CKS1B CNTN1 NEGR1 FMOD GC FA2H MST1 MX2 AGR3 RSPH1 CA4 SERPINF1 CDKN2C VAT1 PLLP F3 RBMS3 SERPINA6 GLRX TRIM15 KBTBD11 NID2 GDA STARD10 CYP26A1 LYZ HPX CCN5 GPC6 AOC1 EPS8 GPX3 ADCY8 ACTG2 RAB3B TNXB ALB CA13 CNRIP1 GPRC5A ARG2 ECHDC2 C3 A4GALT GSTM3 SPINK1 EPDR1 TMPRSS2 VCAN IGFBP7 SFRP1 NUDT4 AP1M2 MUC13 SPON1 TAPBP LAMA3 CCDC158 ASNS PSIP1 RAB37 SULT1B1 RBP4 DCN EHD2 HEPH QSOX1 FETUB STAT1 CYP11A1 GGT1 MET PRSS8 HLA-DQA2 TMEM65 GPLD1 ANXA8 RSPH4A RUBCNL SLC1A1 TAP1 CAV2 BCAT1 TFPI2 ALDH1A1 KLK11 OLFML3 H1-3 RNASE1 CFAP43 TCN1 NRP1 LMOD1 ITGA6 AKR1C3 CA2 AKR7A3 SLC2A1 MB AKR1B10 CYSTM1 AMIGO2 CCL18 S100P SPA17 PAEP LGALS3 MX1 TSPAN1 SLC1A3 KIF13B ITLN1 CDC42EP5 RBM38 ECT2 SYNGR1 LFNG CFI ARHGAP4 HLA-DRA CEACAM6 RAB27B CLRN3 WIPF3 RRAD LTBP4 CPM SNCG MCM4 PBX2 CDKN2A FAM169A TTR GBP1 CRABP1 MUC5AC MUC2 TFAP2D FOLR1 ARHGEF16 HPGD PARPBP MSLN ASS1 CXCL5 CAVIN2 PBX1 CRYL1 GALNT7 MMP7 PGLYRP2 UNC79 COL14A1 XPR1 MUC5B CLEC3B LAMA2 PDE8A SERPINE2 CRYZ IL4I1 CES2 AMBP PRODH DMBT1 PGM5 OGN SPARCL1 BEND5 C4A S100A1 PAPSS2 C11orf96 TAP2 LBP GPRC5C MMP2 MCM2 FUT3 TOP2A RECK ENPP2 NME5 MISP ENG FSTL1 CPXM2 REG4 AFMID PTGS1 CDS1 ORM2 CHDH C7 SYNPO2 ADGRG6 MGARP TMEM163 AGR2 ITGAE SMPDL3A HLA-DQB1 GPX2 ISG15 SERPINC1 GBP5 IFIT1 FST PDGFRB C8orf82 PAX8 IGFALS BCL2L15 CRISP3 MCM3 CA12 MCM6 GDPD3 POF1B RBP7 MLPH AKR1C2 SFN ARID3A BCAS1 NRP2 MGLL SCGB1D2 ENTPD5 DDAH1 ACTA2 RDH10 DDX39A COLEC11 PLS3 DOCK5 PHGDH ABCC3 SDCBP2 CENPV AHSG TCN2 MFAP4 SERPING1 TIMP2 GSTA1 PIGR CDC50B PLTP LSAMP ST6GALNAC1 MCM7 JCHAIN SPACA9 IGFBP3 GOLM1 GSR KRT13 CRYM LLGL2 GALE MME SERPINA4 CHST6 KNG1 ASF1B C1orf87 AZGP1 PGBD5 RTN4RL2 GSTM5 TFF3 GIPC2 AOC3 DPP4 CLIC6 RAB6B VSIG2 HSPA12A FEN1 LUM ICAM1 KRT12
Column: mmc2.xlsx-Table_S3-Unnamed_1

Genes (9): PLA2G4A PRR15 NACA ASS1 MAP2K6 VWA2 MEX3A PPM1H STRA6
Column: mmc2.xlsx-Table_S3-Unnamed_6

Genes (538): SLC12A2 EDIL3 C10orf71 DMBT1 ANKRD22 ATP2A3 CDC42EP5 AQP1 ADAMTS5 HMGB3 C8G CDK6 ANTXR1 PTGIS EPS8 PPP1R12B PAX8 MMP1 KALRN TIMP1 AKR7A3 MUC13 VNN1 SERPINA4 SERPINA6 ST3GAL4 IRAG1 SPINK5 HPGDS AHSG PLS3 B4GALT4 CREM KDELR3 ATP11B CES2 VIT CEACAM5 ENTPD3 LRG1 FUT3 CORO2B ANG SPARC SERPINC1 STON2 HSD17B2 SGSM3 CADPS2 JCHAIN EPS8L3 ETHE1 HMGN3 TPM2 ACSL5 CCDC57 CRACR2A RNASE1 SMPDL3A SCNM1 BAIAP2L1 THBS1 DPYSL3 STARD4 MYH11 SPON1 LYPLAL1 FA2H PRCP GALNT4 MAN1A1 NFASC TFF3 ZCCHC18 MTARC2 ACOT11 AZGP1 CDC50B CKS2 AKR1B10 TAGLN GGT5 PDGFRB HSD17B11 CDH17 TGFB1I1 CPS1 C11orf96 UGT2A3 C1QTNF5 POF1B KRT7 FBLIM1 MOCS1 TMEM163 SFRP4 VTCN1 RECK CXCR4 CDHR2 SACK1E F12 C1orf116 PRKCA CFAP43 NEXN CYP11A1 FUT4 TSPAN1 S100A6 SHBG MYLK CDH2 EVA1A MEX3A SULT1B1 AEBP1 SERPINA7 MAOB LGALS4 ALB ISYNA1 STARD10 C1GALT1 UBE2T PPL ACCS SERPINF1 AGR3 PALM3 TRPM4 UBE2E1 MGARP NT5E KANK2 CDH6 A1BG CD55 B3GNT3 PTBP2 ARHGAP27 AGT MLF2 GPRC5A IL4I1 MUC2 TBXAS1 MGLL NRP1 LAMA5 SLC7A5 SERPINE2 MGAT5 GPD1 ATP1B1 HPX PRKG1 SFRP1 F5 MUC1 MPP7 PARP1 CTSS CADM1 PLCXD3 CES1 MUC5AC APOD TM9SF3 KPNA2 CDCA8 CLEC3B LFNG MUC5B MSH6 RBP4 MCU TMC5 TOMM34 RBM38 AMBP DNAI4 GALNT14 SEPTIN4 MYH14 ESRP1 CFH GDA PSAT1 CTSE CMTR2 ITGA2 NUP210 FBP2 ALDH2 FOLR1 MYEF2 CALHM5 SFTPD BCAM PLD1 SLC36A1 SCIN S100P CLIC5 ALDOB LDLR MRC1 PYGB CYP2S1 RDH10 PLBD1 ME1 ADGRE3 SH2D3A ENG MME CP DPP4 MYO18A RFFL CA2 GALNT7 TNFAIP2 BCL2L15 OCIAD2 SAGE1 AKR1C3 PTPRH REG4 MCM3 GIPC2 ARRB1 CCDC158 CA13 PAPSS2 CANT1 MAPRE2 PDLIM7 PBX1 EMILIN1 ITGA1 CACNA2D1 MST1R ARX FERMT1 SPTBN2 UGT8 SYTL4 CYP26A1 ENTPD5 LIMA1 CALD1 UST SUSD2 HMGN2 MAOA MCM4 NDRG4 COL15A1 FETUB HNMT MYL4 H1-3 GSTA1 LYZ TMOD1 GATM ASL ASRGL1 EPHX4 GBP5 RAB25 ZNF534 LMO7 SLC39A14 CLRN3 TRIM16 BEND5 CDH11 HOPX OLFM4 PLS1 TRIP13 GCNT1 VIL1 GMDS BACE2 MRC2 STARD5 AMOT ANPEP MYO1E BGN ORM1 KRT8 LCN2 SNCG CEACAM6 COL16A1 CRABP2 ITLN1 TTC38 KRT85 CNRIP1 CYSTM1 WDCP SLC26A2 ABHD17C CNTN1 PBLD TCN1 CFB CALB2 F7 PACSIN3 TSPAN8 SQOR RPL29 LHFPL2 ASS1 LAD1 SLC46A3 ORM2 CRACR2B ECHDC2 HTATIP2 HGD LMOD1 ECM2 MCM5 UNC13D PIGR PFKFB2 GOLM1 TESC HEPH CAPS CLDN11 SCGB1D2 CLIC6 SFN ACY3 INPP1 ITGAD KRT13 MLPH PSIP1 PPP1R1B AP1S3 S100A14 GALE S100A1 HSPA12A DOP1B SERPINA1 ACTG2 ADAP1 TSPAN13 S100A10 ECHDC3 SERPINB5 SPINK1 NAT2 CMPK1 FCGBP KRT5 SH3D19 TTC39A CRYL1 CST3 ENPEP CRYAB SLC34A2 THBS2 PADI2 RNASE4 NEBL PCDHGA11 TSPAN15 PBX2 GC CKMT1A RAB27B ABCC3 TF SLC44A4 TNXB CCNB1 B3GNT7 GSTM3 CMBL C7 MCM7 GDPD3 S100A13 GAL3ST2 CIB1 MECOM BBOX1 NQO1 ALDH1A1 ADGRG6 TIMP2 ABR QSOX1 ZFPM1 HPGD INPP4B SLC6A12 TPD52L1 NRCAM SLC2A1 DOCK5 GAP43 PDGFRA F3 VSIG2 ACTA2 SNX18 MCM6 PGC TPM1 SH3BGRL2 SULT1C2 SLC5A1 SERPINB1 ALPG ANXA13 SI ADH1C UBL3 IRAK3 GALNT12 HMGA2 KLK11 GALNT3 TMBIM1 WIPF3 CEACAM1 AGR2 IL1RN ST6GALNAC1 PPDPF AIF1L SLC1A1 FAM3D PGAP4 SYNPO TSPAN4 CFAP44 CCNE1 LAMA4 PTK6 GOLIM4 GFPT1 COXFA4L3 AGMAT NUAK2 PODXL FHL2 SYNPO2 RAB27A OGN SRC GCNT3 TFF2 BCAS1 ITGB8 RAB3B CORO2A CAPN5 TNFRSF11B MGAT3 GSDMB AFMID SMIM22 CD36 IGLL1 FXYD3 ADAMDEC1 IL18 IQGAP2 PARPBP GALNT5 CSTA SLC1A3 ANTXR2 MCM2 CGREF1 CHIT1 ELK1 HAAO SDCBP2 RBM4 CFD FABP1 DTHD1 APOA2 MYO7B CDKN2A FBP1 ADAM9 CDCA3 ESCO2 USH1C KIF20A OSBPL7 MUC6 GALNT10 NOSTRIN ITGA9 AOC3 MSI1 MEIS1 MISP RASEF LUM KCTD1 ANXA4 CYGB STK39 MYO1D FRK VANGL1 CLDN3 GPC6 ARR3 SMOC1 SCGB2A1 VILL PRSS54 FMO1 ANKRD36C PTGS1 HNRNPA1 TPK1 TTR
Column: mmc2.xlsx-Table_S3-Unnamed_11

Genes (479): THEMIS2 GYS1 SLC3A2 PBX1 CLIC5 A4GALT OAT STOM NEU1 PTPRJ ARID3A KIF13B TAOK3 SPON1 XPNPEP3 SEPTIN12 PEDS1 MFSD8 WARS1 TCN2 PSAT1 VNN1 SCPEP1 LRG1 GTF2I ALCAM SLC1A3 ATP6AP1 UNC79 GOLM1 MPP7 SBSPON SOX17 RBPMS PGAP4 SELENBP1 TSKU WWTR1 LLGL2 SULT1C4 EML2 ZNF512 ATP7B RUBCNL SACK1B SOD2 ASAH1 SLC20A2 RPS6KA1 FREM2 TRIM15 CERS4 TPD52 TMBIM1 AGTRAP HIP1R KRT18 KIAA0513 IMPA2 ADAM8 TINAGL1 PLIN2 CYP26A1 BBOX1 THSD4 LAMA1 CRYZ UXS1 EBP LAMB1 BCAT1 GP1BA PAPOLA CNDP2 CCL18 PLBD1 CP FRK MAOB ASB9 CPNE8 CSGALNACT1 MPC2 CDH6 GNS PTTG1IP SAA4 CASP14 TFF3 CRYAB PAPLN LITAF GNE EGFL7 IFI30 SLC7A5 PRODH SAA2 APOL2 ACYP1 LPIN3 ARHGEF16 PLS3 TGOLN2 CTBS LMAN2 ANXA4 SERPINA3 SLC43A1 COL18A1 BICC1 CGN GALE SLC16A3 LAMA3 HMGN5 HPR MEIS1 UNC13D PLLP PTPRM IVNS1ABP FLT4 SCIN GALNT11 SLC26A2 HKDC1 PTGDS ITPK1 B4GALT1 CLMN DESI1 LOX GDF15 HNF1B LAMA5 IDO1 CTH PSIP1 SEC14L4 FTL CDA CPM PGRMC1 SPON2 NFIB LAMC1 ATP6AP2 TMEM62 CCDC78 CBY2 ITGA5 AP2A2 HMGN4 S100A13 SPINK1 GLB1 SFN CRIP2 SCD5 PPP1R1B MIGA1 LYPLA1 GPRC5A ENTPD5 MMP7 CHRD FMOD NCCRP1 S100A14 CDCP1 MFAP5 UPP1 PTAFR SERPINB6 PCSK9 ADSS1 OCIAD2 QSOX1 LAMB3 SNCG AOC1 GPRC5C CRABP2 SERPINA1 DAGLB SSBP3 DYSF PDCD4 AGRN ACOT11 ACE2 EFNB2 HSPA4L LGALS3 ARSA PAFAH2 PTMS CTSC RHOF NCEH1 FUCA2 SYNE2 ORM1 RHPN2 ACP3 SDC1 MET MPC1 EIF4E3 RIMKLB RAPH1 TPPP3 EPS8L2 UGT1A6 SPP1 PRXL2A CPVL GLRX CKB TMT1A DHCR24 ADIRF PSTPIP2 IGFBP7 SGPP1 H1-1 KSR1 BMPER PLOD1 PAQR7 ERO1A RDH10 SNX9 CCDC32 RHOB COL1A1 ANPEP TNFRSF6B ADAMTS16 TRIM29 ARSL PCSK6 COL4A4 TMC8 CYS1 CA2 LMCD1 TGM2 SLC49A4 ADA CEMIP2 COL4A2 BPGM GPNMB LRATD2 TMPRSS4 CCN5 ACAD11 CERT1 EFHD1 ACLY PLTP PROM1 DEGS1 MUC16 SERPING1 BANF1 PTER KCTD12 ACSM3 CA4 RIPK2 COL4A1 ITGA2 CD209 ETHE1 PNP NNMT PECR GDA PTX3 STC1 CDC50A SLC8A1 VEGFA PZP KIFC3 SEZ6L2 SPTBN2 NPC1 TTC39A ASL VCAN S100A6 ITGB3 LIF MAP2K6 PLP2 STUM FCN3 MGMT NDRG2 CDHR2 ZCCHC7 DPYSL3 AMACR HM13 PIGR ITGB6 PKP2 RNASET2 NFIX PVR MFGE8 LDHD SAA1 NDRG1 NID2 SUGCT EFEMP1 ARHGAP8 UQCRH CUTA OXCT1 ARSB SLC25A30 CLIC3 WFDC2 ATP6V0A1 PTMA LBP SLC44A3 XDH MACROH2A2 CXADR RBP1 NPL CA12 ADAM9 ACOT4 AMIGO2 LAMA4 TACSTD2 CLSTN1 SLPI SERPINB3 RNF166 STX11 F9 CRIP1 CRP TYMP APOL1 H1-4 ECH1 CRYL1 MYL6B MRTFA UGDH VTCN1 GGT1 AGTPBP1 RTN4RL2 AIF1L GSTM3 FLRT3 GSTM1 PLCXD3 SELENOH AKR1C3 COL1A2 OLFML3 QPCT PFKM MGAT4A EZR GGH STX3 GPD1 CYP2S1 BPNT2 CEACAM5 DHRS1 S100A16 TFPI2 NUMA1 HGD CDH2 ITM2B MGLL VAV2 HP SCN3A COMP XPR1 C9 EHF COL4A3 METTL9 FCN2 SLC25A15 ARG2 TPD52L1 ATP11A B3GNT7 AAMDC VWA1 PYGL NOX1 COL12A1 MAP3K6 ACSL1 WT1 PHGDH ZNF479 LEFTY1 SH3BGRL2 FAM20A HSPA2 LYPD3 PRSS8 CTSA IGSF3 ALDH18A1 ORM2 IGFBP3 SLC7A8 DHRS7 TP53I3 MTFP1 MARCKSL1 RBM38 ZFHX3 ACAA1 AK8 S100P FCGBP RBP7 FBLN1 ZBED1 PGBD5 UBE2E3 CKMT2 PPP1R3G C4BPA HGSNAT CDYL2 LARP1B TMCC3 EEF1A2 TFPI MAP3K5 CPA3 NT5DC3 PPP1R3D KRT8 ADAMTS1 COBLL1 RAB9A KHDRBS3 S100A1 H1-10 CRYM CEP44 MMP15 PHYH TEKT4 SLC7A2 ATP6V0C SOD3 ZBTB10 ALDH3A2 NFIA DCDC2 HACL1 DPP6 DPP4 ITIH3
Column: mmc2.xlsx-Table_S3-Unnamed_16

Genes (133): TRIM2 PAM BCL2L15 ICAM1 CRACR2B ULBP3 RDH10 MUC5B ALDH1L2 GDA PIGR RAB27B CA8 ISG15 STARD10 AKR1C3 AGR2 PHLDA1 XAF1 IFIT2 PRSS8 MB OAS3 MAP4K1 GDF15 SPINT2 CST3 SCGB2A1 CYGB ASS1 CA12 MX2 PLA2G4A AKR1B10 PLS1 QSOX1 GBP1 AGA EPHB4 FCER1G SFN EPS8 PTGS1 TMEM163 PDZD8 NOX1 TSPAN8 TSPYL5 ARHGEF16 ECHDC3 HGD AIF1L FOLR1 GPSM3 FCGR1A PROM1 PLLP STRA6 PPM1H CRABP2 LAMB1 HFE OAS2 CD48 HLA-F DNAJC12 QPCT LPXN NUDT4 IRF6 CDKN2A IFIT1 MZB1 BCAM GIPC2 CEACAM1 IL4I1 ITGA2 UBE2L6 UCHL1 MET SPON1 VWA2 STAP2 TNFAIP2 CRYM HLA-DQA2 STAT1 MSLN IFIT3 GPRC5A FUT3 SOX9 LAMA1 ACSL5 ITGA6 SLC1A3 RBM38 S100A1 BST2 AP1M2 KLK11 AGR3 NUDT4B ALDH1A1 MMP7 CDH6 IFI44 ISG20 GBP5 TAP1 SPINK1 CMPK2 SNCG MAOA TAP2 RAB6B MX1 DAPL1 IFI27 KLK6 PRR15 PTS CD38 CHDH ADCY8 WARS1 TSPAN1 GALNT16 GSTM3 HIP1R BNIP3L TYMP
Column: mmc2.xlsx-Table_S4-Unnamed_1

Genes (1214): MAPK4 AIF1L MX1 AKR1B10 CRACR2A CEACAM1 MAP4K1 ARSJ FUS F9 SNX7 TFF3 CAPN2 COXFA4L3 SMC4 LAMA2 MYEF2 ARFGEF3 PTP4A3 ICAM2 EPHB4 ARSB ANP32E HPGDS SDC2 OSBPL7 ETFRF1 SDC1 SEPTIN5 S100A12 MCM7 LCORL PKNOX2 PCNA GMPS RBP4 RAB27B ICAM1 HMGN3 HES1 MAN1A1 CHMP2B MBD4 FSTL1 CFHR1 GALNT12 TSPAN1 GNA14 GLDC CA12 TENT5A ST3GAL4 WARS1 CCNB1 WIPF3 LZTS3 PRXL2B FETUB ASB15 MYLK SYTL4 LGALS4 SSC5D HNMT CCDC102B OLFM4 LSAMP C4B UGT8 APOM B3GNT3 CP NECTIN3 NOSTRIN GFAP CILK1 HBG2 ORM1 MUC6 BOC CPXM2 VCAN AP1M2 RPP25L COL14A1 BASP1 KLK1 KBTBD11 CLIC5 USP28 MTARC2 ASPN SMOC2 C6 MAP3K5 KIF20A ABCA8 SYNPO2 GALK2 FUT4 C1QTNF5 EFEMP2 CXCR4 SACK1E CCDC71L ELN ARX SMPDL3B ALDOB VSIG2 NUP210 CNDP1 MPST DHPS MANSC1 GAMT CPXM1 ITGA8 TMEM62 NQO1 DDX21 GLCE GSDME TFR2 SCIN LTBP4 FAM114A1 AJUBA NUDT4 ITGA2 ADGRE3 COL16A1 CYP2S1 PROS1 TBL1XR1 CD48 GPT2 PLS1 MEIS1 ITGA1 GALNT4 TMEM176B BST2 SNX18 MCM4 WT1 GSTM5 APCS THEMIS2 EGFR ACTA2 ENOSF1 SERPINA10 ACTN2 ABLIM1 MICALL2 DDX39A KRT8 MMP1 TPK1 ANXA13 NR5A1 CPS1 KIF13B B3GNT6 CA9 TRIM16 DTHD1 RCC2 PLG PRKCA PYGO2 PADI2 KRT5 MCU FMOD WDCP C10orf71 VAT1 TAGLN CES1 MGME1 STARD10 CFH SPARC RBMXL1 APPL2 SULT1C2 CDH17 ENTPD7 PRKAR2B CA2 COTL1 CA4 TAP1 SLC16A6 GNG3 GPD1 LYVE1 ATP2A3 ITLN1 TOR4A HPX VIL1 PDK4 TPM2 CD38 CRMP1 PCDHGA11 MINDY1 GNPDA2 S100A1 NUAK2 APOC1 SRPX CEMIP2 S100A6 SCNM1 COLEC11 SETD7 HSD17B2 C2 CIB1 TM4SF1 ADAMDEC1 BACE2 TC2N CDC42EP5 SUSD2 EPS8 TBC1D8B ZNF512B MSH6 RASEF GALNT14 PRKG1 GMPR MYO5C DNLZ PBLD SERPINB10 GFPT1 SELL DPYSL2 RBM4 KIFC1 BARD1 UGDH GTF2I FUCA1 ANXA3 FHL2 ADAM9 TPM1 VIT SERPINA4 ETFDH SLC1A3 CKS2 KRT73 NIP7 PALLD AEBP1 CDH2 MLF2 PLCL1 CDHR2 PAX8 FAT1 CD36 PROM1 RDH10 HSPA12A TMEM97 ANXA8L1 SYNPO SLC36A1 C1RL SI APOH SSRP1 CHRAC1 PON3 SH3BGRL2 ALDH5A1 SAMD1 SERPINE2 MLPH VLDLR GALNT10 DSE C1GALT1 FOXL2 ABHD11 COL6A3 TFAP2C OAF ENTPD5 DNAAF3 CD34 AURKB FBP1 MUC2 DDAH1 LFNG SNCG CR1 ADRA2A HEPH FERMT2 MME SLC39A14 CPN2 OLFML3 ACOT1 PLLP GBP5 IRF2BPL ALDH1L1 SLC8B1 MST1R ITGB4 F12 GLUD2 CALML4 L1TD1 NAT1 CTIF KDELR3 MAOB SGSM3 TTR BBOX1 TIMM13 SMIM22 CEMIP FBXO10 CAV2 FBP2 LBP ENKUR UST OCIAD2 GCDH SEMA7A AZGP1 ASL NRIP1 ECM1 TSLIG3C MAN1C1 RBPMS UBE2H TM9SF3 BCL6 UBL3 RAVER2 QSOX1 UMAD1 ADAP1 GALNT5 MGAT5 GRTP1 B3GNT7 LMOD1 ENPP6 C7 MAOA LLGL2 IGFBP7 ACE2 IL6ST UBN1 FABP4 CTSE PELP1 CCL18 SYTL2 OMD ACSL5 BAIAP2L1 GPRC5C TRPV1 CMTM7 LIFR ESCO2 HOPX TST SLC5A1 SLC34A2 CNRIP1 CD55 LRG1 AKR7A3 XPR1 TIMP2 HMGB3 TGFB1I1 REG4 GALE CHDH GPC1 STAT5B TNFRSF1A ANO1 GAN CFAP43 CLDN3 PTPRJ AQP1 KRT33B ITGAD CRISP3 CDKN2C DXO ZNF687 TPD52L1 CMPK1 ALDH3A1 ARG1 ANXA4 VANGL1 ST6GALNAC1 PRCP GAL3ST2 GSTA1 PYGB PDK1 AHSG DNMBP A2M UBE2S LHFPL2 RNASE1 MYH11 GSDMB PTBP2 AKT3 TRIR AKAP8L CDK6 ZCCHC18 C1orf116 PBX1 SLC35A1 SMAD3 ACCS CADM1 CD302 SORBS2 CSF1R ANKRD36C APOA1 TNFAIP2 GPLD1 RFC4 AGT CLEC3B ARSL HEXB FEN1 BCAM P2RX4 OLFML1 TFF2 STON2 ECT2 SERPINB3 NEDD4 ANK2 NUSAP1 FADS3 UBE2T CYSTM1 HGD APOD HSD17B11 CYP51A1 GSTT1 SLC1A1 RAB37 IGF2BP2 PARS2 MTTP HINT2 AKR1C2 ECHDC3 GLRX IL33 HMGA1 GPD2 NEXN MRS2 SMPDL3A TIMP1 ADGRG6 PHETA1 GNE DCLK2 FUT3 PRODH OGN UGT2A3 SF3B4 CYP19A1 ARHGAP6 MYL4 CAMK2D CD2BP2 MAN2A1 DAB2 MRC2 CEACAM5 CFAP157 GOLIM4 UBE2E1 DNAJC12 SERPINF2 FAM3D SLC12A2 FERMT1 DYNLT3 TMEM163 PDE8A NDRG4 HPR GALNT3 PAFAH2 MYLK3 GPC6 LAMB1 TEP1 ATP2B4 VNN1 KSR1 ITGA6 ABHD17C TMC4 C8A CFHR2 TMEM35A CNN1 DOCK5 SYNGR1 OR51A2 PON1 PTK6 CRABP2 FRK SLC25A12 MICU1 GCNT3 ENPP3 SORCS2 HAT1 CLCA1 SEPTIN11 CHST4 SSBP1 PGLYRP2 TIMM8A HNRNPA1 CDCA8 CRYL1 STOM MUC13 MYL9 PKP2 FLT4 TMEM181 ATP11B PARP1 MIEN1 MPRIP RANBP17 AGR2 SERPINB6 LIMA1 SORT1 ACYP1 C4A CADPS2 GMDS CNN2 CAVIN2 ARR3 ZNF445 MGAT3 KANK3 PODXL CEACAM6 TGFBR3 TMEM53 TSPAN15 TOP2A IGFALS TRMT6 RSRC1 SLBP SFRP1 ARHGEF16 F5 FRY GASK1B RFC5 KPNA2 KALRN HMGA2 RBM38 BST1 CCDC158 DGKQ SEL1L3 NME9 PALM3 RFC2 MYH14 CALB2 CFAP44 ATRN CYP11A1 TESC PLEKHJ1 SDC4 THBS2 ME1 STK39 ADCY8 BTD FCGR3B APOA4 CRYM FBLIM1 CSTA PABPC4 DKK3 COL1A2 HDGF TBC1D2B EDIL3 PDE5A KIF2C CRABP1 JAM3 SCUBE2 CKAP2 PPL APOF ENPP2 ASRGL1 CAPS CFI GCNT1 CNTN1 TUBA8 SPON2 PTGS1 ISG15 CCNE1 MCM2 MAPRE2 SPTBN2 SH3D19 GDPD3 NIFK ABR SCGB2A1 EZR BUD23 HMGN1 MDC1 ENG SCRIB STAT1 KRT12 TSPAN8 TSPAN13 BEND5 PLCXD3 POLD3 UBE2L6 COL15A1 B4GALT4 DUSP4 PSAT1 SMOC1 ACOT2 PPP1R14B SAGE1 SERPINB5 RBP7 KDM2A AKR1C1 SPATA17 MB AMACR NCAPG RNASE4 GNAI1 MCM3 MYO1D S100A14 RFFL AIFM1 HAAO PACSIN3 MET ARL15 PRAG1 HGFAC SHROOM3 LDHD IL18 CST3 HELQ ITIH1 TIMCC ARHGAP27 SERPINA6 LGALS3 DDX49 IGFBP4 MSH2 PRELP RAB20 PDGFRB DPCD TF COL12A1 SFRP4 IRAG1 RAB6B CPZ ECHDC2 SCGB1D2 BMP3 NRP1 MYRF BPIFB1 CNNM2 CYB5A CLIC6 SULT2B1 SULT1B1 ARRB1 RAB3B REEP6 TRPM4 MRGPRF FXYD3 CES2 CORO2A LDLR E2F3 ASH1L KDM3A NEBL ADH1C C8B CCDC126 TMBIM1 TOMM34 HMGN2 RNASEL KNG1 F3 ITIH2 CMBL AOC1 SQOR SDCBP2 GNAZ ERVV-2 PNMA6E ABCC3 PYCR3 BIN3 COA4 TTC39A GNA11 CFD EPS8L3 GATA4 MOCS2 CLTB GALNT7 CBLC KRT19 PGM5 CRACR2B TUBB2A ARHGEF2 SH2D3A MYO7B SLC44A4 ACY3 DEK DPT CENPV LMO7 PTPRF LRP1 TMEM223 MFAP4 ADAMTS5 TCN1 MYO1E ANG APOL1 RPL29 UCHL1 SFN FOLR1 CBX3 DCN DHRS3 CREM CFB SERPINB1 STMN1 PPP1R1B C1GALT1C1 RBMX MRC1 HIC1 ENPEP SLC6A12 ADAMTSL3 ARHGAP24 PARPBP STARD4 CD93 FCGBP FILIP1L PLD1 PIGR CCL14 RSL1D1 LGALS3BP S100A10 C11orf98 NUMA1 KCTD1 UNC13D INPP1 STS SLC46A3 CMIP RAB27A TAP2 TINAGL1 SLC34A1 CAPN5 GDF15 CLIC3 PPP1R12B MGLL DMBT1 CYGB ZNF639 MUC4 PRSS54 C11orf96 NRP2 APOA2 PLEKHA6 SGCB MGARP BCL2L15 BCAT1 ENTPD3 BTNL9 PBX2 F2 C9 TRIP13 PEG3 C8G PCBP4 CTSS SNED1 HRG SPTBN1 PROZ PTPRH MPP7 IQGAP2 TMOD1 KRT7 RAB25 ZNF534 KLHL4 ALPG TRMT10C GLYCTK FAM169A CPN1 PGBD5 RPS27 KRT34 NID2 GSTM1 PTX3 STX2 LYRM7 CD63 DNAI4 TNXB MYO1A AFMID THNSL1 RETSAT IFI27 ITIH4 SPON1 MUC1 SORBS1 PRKACB DPP4 SHMT2 USH1C PUF60 C3 MCM6 SGPL1 SYTL1 F7 CAPN9 KRT13 CGREF1 SERPIND1 UNC79 CLIP2 FABP1 GBP1 FER1L6 FKBP7 SRC MECOM ITGA9 EFHC2 ANPEP VTCN1 TNFRSF11B NR2F2 CKMT1A CCDC6 LOXL1 CDCA3 TMEM63A GSTM3 SFTPD ANTXR2 BCAS1 CDC50B A1BG PRSS8 FAR1 SPAG1 CHIT1 ISYNA1 GNG2 POF1B HPGD IFIT1 FLNB STARD5 A2ML1 IMPA2 ABCC4 PDLIM7 TTC38 GGT5 CLDN11 TMEM65 FGD4 GC SPINK5 ASS1 GLG1 EMILIN1 CKS1B SMARCC1 MRPS6 SERPINC1 TFAP2D ZFPM1 CDH11 HIP1R SERPINA1 RUNDC1 TPX2 ALDH2 GPRC5A CPD HTATIP2 PTGIS ANKRD22 HMCES LCN2 VANGL2 NFASC NAT2 MSRB3 AGMAT RECK ITIH3 DHRS7 DOP1B H1-3 GTPBP3 ACTG2 AKR1C3 ASF1B ADAMTS13 EFEMP1 NASP CTSH SCARB1 SPINK1 FMO1 PAPSS2 NT5E FAM161A SDCBP ORM2 SEPTIN4 PGAP4 GAP43 SHBG LYPLAL1 DBH TMPRSS2 CRIP2 KLK11 HTRA1 LAD1 CA13 EPDR1 CORO2B MUC5B TEX10 GRIP1 SSPN S100P IFIT3 LASP1 IL1RN ANXA6 SPC24 AFM ITPR1 PFKFB2 SOX17 F11 ATP1B1 WRNIP1 UBE2E2 MTMR11 FBLN7 JCHAIN ITGB6 ISLR SERPINA5 ELK1 GATM ATAD2 ZNF217 NUDT4B CILP MISP DST MUC5AC IGLL1 SLC2A1 MST1 CYP26A1 SELENOP FMR1 CPQ CALD1 BICC1 AP1S3 TSFM THSD4 ANTXR1 DAPK1 PSIP1 ITGB8 EFHD2 MEX3A ABCG2 KIAA0513 C5 PTMA AMOT KANK2 PEX7 MSLN TSPAN4 PCSK5 ACADS CHST2 LUM UBXN7 TSPYL5 EPHX4 MCM5 PLEKHF1 HSPG2 ZNF219 THBS1 GNG12 IPO4 TRAP1 IRAK3 TRMT1 TK1 FBLN5 SERPING1 KCNIP3 CACNA2D1 CMTR2 DNMT1 QPCT CCDC28B DNMT3A VIM KLKB1 CMA1 ANXA2 MSI1 AKAP12 ABCC2 PLS3 AMBP TNFSF12 PRKCI PLBD1 SOD3 NR2F6 RCN3 DMD ARRDC1 INPP4B CISD3 HBZ LAMA4 LGI2 S100A13 VPS37B PPDPF ALB ALDH1A1 SERPINA7 SAA4 VILL ETHE1 PDGFRA ASNS MMP2 STAR LYZ RHOJ EHD2 DPYSL3 AOC3 CDK1 KRT85 CDKN2A ESRP1 IL4I1 SERPINF1 GDA TFF1 ACOT11 NEGR1 BGN KRT4 GIPC2 ECM2 TMC5 PHGDH TOM1L1 ARHGEF10L SERPINA3 NDNF COL9A2 SLC27A2 KRR1 GSR AGR3 MYO18A CSE1L ANXA8 CDH6 ATP8B1 TP53 EVA1A SGCD CANT1 HABP2 NCAPH CCDC57 BCHE FA2H TBC1D4 SPTAN1 ICA1 DNAAF4 SGCE GOLM1 MOCS1 CALHM5
Column: mmc2.xlsx-Table_S4-Unnamed_6

Genes (813): CPNE8 TGM3 ADAM8 A2M MAP3K6 TTC39A IFI27 DMGDH GSR FUS PSTPIP2 TEKT4 SUMO3 GGH RAB37 FUT3 SLC6A12 CCN5 ASF1B LAMA1 SEC14L4 LPCAT3 C6orf120 SERPINA1 DUSP3 MAP3K5 COL4A4 C3 MISP STC2 RBP1 ERO1A EIF4E3 HLA-DRA FAM241A H1-1 LDHD COLEC11 CFB PROC SLC44A3 CA4 RDH10 SLC26A2 GALNT18 SOWAHC MX1 HNF1B C8orf82 PBLD TRIP6 FUCA1 LEFTY1 APOL2 LIFR MTRR LMO4 ARG2 CYP2S1 HSPA4L INA ACADS A4GALT MAOA SOWAHD COL4A1 ACYP2 TRIM15 TMCC3 LPA CKB ADAM9 GDF15 TALDO1 CAT XPNPEP3 H1-10 INPP4B FCN2 GC SULT2B1 CXADR SSRP1 GSTM3 IFI16 SOX17 WARS1 AHDC1 EPS8 UXS1 ALDH3A1 GNE SEMA4B CDKN2C AK8 CDCP1 RNASET2 MFGE8 CTH FRK DUT LAMC1 ADAMTS16 CTBS STAT5B WFDC2 CASP14 SOD3 HDAC11 GPX3 RBP4 MSH6 COMP HM13 ASAH1 ACY1 GALNT16 OAT SEZ6L2 CFHR2 C11orf96 ARHGEF16 SP100 PBX2 SLC49A4 COL15A1 SBSPON S100A1 RNF166 ACAD11 VAV2 MGMT DNAL1 ABHD5 DEK CBY2 ITPK1 CKMT1A MFSD8 RIPK2 COL4A3 CPN2 PFKM TNFRSF6B CMA1 PAMR1 CPM ANPEP SMPDL3A ASB9 PYGL PHYH ITGA5 MET SCPEP1 LFNG FREM2 ASL CEMIP2 A1BG PHYHD1 CERT1 ITIH3 ITGAE CERS4 MAP2K6 PLEKHS1 PTGDS S100P NOS1 XDH PRSS8 LMAN2 DSC2 DAGLB EHF RBPMS FURIN PAEP RBM38 LYPLA1 UGT1A6 UGDH FERMT2 PAQR7 LAMA3 TTC39C MBD3 TGOLN2 CYSTM1 NRP1 DYSF PPP1R14A SAA1 POLR1D HDGF ANXA8 MTFP1 ADIRF C1orf116 PDE1C AIFM1 HMGB2 TIMP2 BNC2 APOL1 ETHE1 CTSA PRXL2A PCSK5 VTCN1 ABCG2 LAMB3 ZBED1 BPNT2 GLB1 CCDC6 CRYZ ALDH3A2 GPRC5C FA2H CTSC LAMA2 SLC3A2 RAPH1 TFPI CES2 MGLL CPVL HPR ACE2 SCGB2A1 ATP6V0C MIGA1 LDHA KCTD12 VNN1 LAMB1 THSD4 TTC38 GPD1 BICC1 SERAC1 DCDC2 CKMT2 EPPK1 GSTO2 PBX1 EFHD1 SCARB1 SAMD9 CCL18 LPIN3 ORM2 SCIN ATP7B AKR1B10 TSPYL5 FBLN1 ATXN7L3B CAMKV IRF2BPL TMC8 MLXIPL AFMID APOF GDPD3 DMTN ACOT4 PGLYRP2 SCD5 SUSD2 TCN2 ITGA6 ARID3A SPAG9 HPX SNCG ZCCHC7 CRYAB TMEM63A C1QA RHBDD2 ANKS3 CA5B ARSA LGALS3 GPRC5A SMARCA4 ENOSF1 IFI30 ENKUR NCEH1 SERPINF2 ACSM3 ZNF512 TMOD1 WWTR1 ARHGAP1 GPLD1 CLSTN1 ADAP1 TAOK3 SGPP1 EGFL7 CDC50A WT1 SYNE2 CHDH PSAT1 TSLIG3C SAA2 ARFGAP3 ACSL1 CDH2 ASS1 CPN1 KNG1 HLA-DQB1 SESN2 SLC33A2 OCIAD2 CFHR3 SNED1 ZFHX3 PTMA GAA ITGB3 PACSIN2 SDC2 PLOD1 SELENBP1 SFRP2 UBE2E1 DESI1 MPPE1 PLS3 KRT12 NNMT DAPK1 EFNB2 FCN3 ATP11A SLPI SAMHD1 S100A14 EML2 SEMA3B HEXB AP1M2 BST2 TIMP1 ENTPD4 F13B HSPA2 CRYL1 PZP MME GALNT1 CA12 C9 ITIH4 APOD CUTA BCL2L15 NOX1 HEMK2 AZGP1 HNRNPA1 CP IGFBP3 SERPINA10 RAB11FIP5 MARCKSL1 SLC25A15 EZR CLIC3 RCN2 PGRMC1 CEP112 FSTL3 VSNL1 PTX3 MPP7 LLGL2 H1-3 SFN NAB2 ACOT11 DPP4 FBXO17 BARD1 C1QB ARSL HBQ1 MYH14 DSC3 FLNB SULT1C4 ARSB GAMT CPA3 ARFGEF1 GPD2 ADSS1 RAB3B SNF8 AQP1 LMCD1 MAZ MRTFA PYGM CRIP1 GGT1 MOCS2 AKR1C3 TIMCC NTN4 C4BPA SLC27A4 HNMT KIFC3 NUMA1 LAMC2 CRP JCHAIN SLC25A30 PLTP PARP1 RHOB PGBD5 SERPING1 MSI1 ATP6V0A1 IGFALS GTF2I XPR1 SORT1 CEACAM1 ANKRD22 QPCT ZNF479 CYS1 ALS2CL SERPINA3 ACLY BMPER FOLR1 RRM2B ABHD17C GDA HMGN5 ADAM22 ASB15 H1-5 SPON1 LAMA5 FBLN5 GPHN UBE2E3 COA4 SLC26A6 PLLP LYAR S100A16 MYEF2 MST1 MEIS1 FUCA2 PAPOLA ABCC3 ADA LOX BPGM SELENOH SLC16A3 MGAT4A NFIA LGMN ATP6AP2 IGFBP2 SEPTIN12 HLA-DQA1 CRIP2 PAK1 FAM32A KSR1 RTN4RL2 SLC8A1 COL18A1 IDO1 DHCR24 CNDP1 SLC20A2 NPTX2 MYL6B ERVV-2 RBMXL1 COL10A1 TRIR YBX1 ARL15 CRYM SLC7A2 MVP C4A FLRT3 STOM RPS6KA1 AGTPBP1 SAA4 HKDC1 SH3RF2 RHOF METTL9 SPP1 USP43 TMPRSS4 TFR2 EPS8L2 TP53I3 PCSK6 B4GALT1 ENTPD7 LRMDA TACSTD2 IRAK3 TGM2 IVNS1ABP PLBD1 KLKB1 L1TD1 DSG1 PROS1 LYPD3 F12 MACROH2A2 SACK1B PRPH2 TACC2 ALCAM IGSF3 CAVIN2 ACYP1 NDNF SSBP3 ADGRL2 NFIB PIGR RSF1 PLP2 DHRS1 UNC79 AMIGO2 PYGB CFH PTPRM GUCY1A1 AP2A2 ELOF1 AMACR GMPR GNS AGT SPINT1 NEU1 CHRD PKP2 TP53 DDX39A ADAMTS1 AGR2 GOLM1 TMEM62 LCN2 CD209 H1-4 ABCC2 STUM MPC2 VEGFA DNAI7 ICAM2 ARHGEF2 SERPINA6 BCAT1 RBKS MSH2 MSLN MMP7 TMED5 SPON2 GPAT3 PTER PLIN2 CDH6 HGD CD74 C4B IL4I1 VWA1 PROM1 MCM3 CNDP2 AKR1C1 C7 MFAP5 FSTL1 C8A LRG1 SLC46A1 SLC1A3 ITGB6 SNX5 PDCD4 STC1 PRODH HIP1R LRATD1 SLC43A1 KIF13B NDRG1 GALE ITM2B GALNS MUC2 CA2 MOXD1 LEPROT DPP6 CHST6 SOD2 S100A4 NT5DC3 FLT4 GLRX CEP44 CYB5R3 COL17A1 CCDC32 UQCRH AKR1C2 GNG3 QSOX1 ITGA2 AGTRAP RBP7 SPARCL1 PTPRJ RAPGEF6 PTGS1 TSKU MGAT3 TSPAN1 KRT18 COBLL1 IGFBP7 ITIH1 CFAP157 ENTPD5 RIMKLB ERI1 SERPINA7 CFI PTP4A3 GYS1 MMP12 HK2 CRABP2 B3GNT7 C2 GP1BA ANK1 ACADSB CDC25C DHRS7 AOC1 SLC7A5 SDC1 SLC1A5 SFRP1 MPC1 USP28 C1GALT1 OXCT1 GALNT11 THSD7A CST3 MMP15 IGLL1 TFPI2 JMJD7 C5 TFAP2C DUSP4 IMPA2 EYA2 ETFRF1 SUGCT HGSNAT PAPLN VPS13C ATRN MCM7 PHGDH AGR3 KRT4 CFD MCM6 KIF20B AGA CDKN2A HABP2 MAN2B2 LAMA4 ANGPTL4 TMEM163 AGRN PECR ADCY8 ENPP2 TANGO2 KIAA0513 SEMA7A STX3 F13A1 BTD LBP RRAD NPC1 SERPINB3 S100A13 ARHGAP8 PNP DOCK5 UBE2L6 PPP1R3G PODXL C6 SDCBP HP KIF27 NID2 UNC13D PPP1R3D CCDC78 EFEMP1 C1QTNF2 SYTL2 PEDS1 RUBCNL PAFAH2 NCCRP1 SMARCC1 F9 ADGRE2 VCAN GNPTG CDYL2 ADAMDEC1 RAB9A CYC1 PSIP1 EEF1A2 CPD AAMDC TMBIM1 ORM1 FEN1 SLC7A8 PTK6 ZCCHC18 HMGA1 BANF1 PTMS REC8 CHIT1 APPL2 CLIC5 EBP VAT1 SERPIND1 PPP1R13L PROZ UPP1 C8B BBOX1 PCSK9 F3 LGI2 KRT13 KHDRBS3 PVR KRT72 CSGALNACT1 CYCS PIP NUCKS1 SNX9 SPTBN2 LITAF HSPB7 PDE8A ANXA4 CREG1 SYNGR1 CFHR1 COL4A2 CDA TINAGL1 MANSC1 ACOT2 ENTPD6
Column: mmc2.xlsx-Table_S4-Unnamed_11

Genes (722): HES1 CAMK2D MRC2 CFH TNFSF12 LMOD1 GOLIM4 SERPINA4 SSC5D HNRNPA1 APOC2 GMDS PROC APOD MUC2 LGALS3 EPHX4 PRKG1 FBP1 TPM1 PRKCA KRT73 ALDH3B1 TFF1 BTD AKAP12 LYZ TFF3 LAMA4 CYP26A1 MCU STOML1 AHSG ARHGAP27 SCNM1 GALNT5 KPNA2 PTMA B4GALT4 MCM5 SLC1A1 THBS1 AMT GALNT14 RFTN1 ZFPM1 ECM2 MEIS1 EFHD2 WDR62 AGR3 VTCN1 INPP4B GNG3 AGMAT LDLR CDH11 DAPK1 HPGD COPZ2 MUC13 PON3 TSPAN4 NRIP1 SERPINB5 TCN1 GSDMB HPGDS ITIH2 ZNF534 SGCB LRP1 SERPIND1 CPN2 ST3GAL4 TMC4 PSAT1 STARD5 PTGS1 MLF2 C1orf116 F5 FCGBP MYO1D NDRG4 KYNU RARRES2 GALNT4 PAPSS2 MYL9 PLS1 CA8 CLEC3B IMPA2 FERMT1 BBOX1 SLC16A7 ATMIN RBM4 ABHD17C DAB2 CLDN3 SCIN SRC DOP1B TENT5A OLFML1 HSD17B11 GINS1 CSRP1 SH3D19 CYP19A1 MYH10 CNN1 RFLNA DUSP4 GNE JCHAIN MISP C1QTNF5 BICC1 REEP6 KANK2 CAPN2 PIGR CCDC102B HNMT CES2 MYH11 LGALS4 SERPINF1 WFDC2 CDKN2A ICAM2 COL6A3 APOA4 DMBT1 ARHGAP22 ASB15 RBP4 MYL4 ARHGAP6 TSC22D1 CDCA8 RSRC1 RFC2 GALNT3 APOL1 CHIT1 SERPINA3 IFI30 AMOT GPD1 CDC42EP5 CFAP44 KDELR3 LHFPL2 CISD3 SMUG1 MSRB3 PON1 WASF3 MYO7B CLDN11 STX2 SERPINB1 AKR1C3 SORT1 HOPX BAIAP2L1 MMP1 RAB3B HPX GGH SAA1 CKS1B HMGN1 LITAF SYNPO HMGN3 LRRC17 PTK6 IGLL1 GGT5 B3GNT6 ASL BCL9 SERPING1 RRAS TPK1 FUS PLXDC2 BGN BEND5 ACY3 VANGL1 SERPINA1 TIMP2 PDLIM7 CORO2A SERPINA10 LBP IGFALS GATM PACSIN3 ABCC3 OLFM4 IQGAP2 HMGB3 BARD1 STAR KRT85 ISG20 ENPP2 RSRC2 NME9 ITLN1 PPDPF CRABP2 OMD MTTP GALNT7 GOLM1 TFF2 CLIC2 EFEMP1 HP RWDD2B CADM1 KIFC1 TM4SF1 PHGDH SEMA3B TMBIM1 SGCD CD55 BMX AMBP ITIH1 UGT2A3 CYSTM1 SULT1B1 ITGAD QSOX1 SAGE1 MOCS1 PTBP2 CREM EPS8L3 ZCCHC18 PCDHGA11 PTGIS APOC3 SACK1E RHBDD2 SLC36A1 FNDC1 SCARF2 MYLK AGR2 PBX2 RBBP8NL ATP2A3 ENG SALL2 ASRGL1 IRAG1 MAOA TSPAN1 TIMP1 SLC7A7 BCAS1 IRAK3 ADGRG6 ADAP1 IL1RN SMPDL3B ODAD3 L1TD1 CFAP43 PARP1 PDLIM3 CLC PBX1 MCM7 PBLD CAPN5 HGFAC F11 TOMM34 AKR1B10 BCAM EMILIN1 COL15A1 B3GNT7 GPLD1 GTF2I AIF1L ARRB1 SLC6A12 LTBP2 SLC26A2 INPP1 CTSE F7 CDH17 DPYSL3 TPD52L1 LUM TRIR LYSMD3 PDGFRA TAGLN FABP1 PPP1R12B SPATA17 ANXA13 CENPQ KCTD12 TNS1 ZNF219 CAVIN3 CYP4X1 EDIL3 IL33 CXorf49 ELK1 SMPDL3A MCM4 HIC1 SLC5A1 UNC13D A2ML1 CALHM5 HABP2 C1GALT1 GC S100A10 APOC1 MSI1 PEG3 NT5E TTR ORM2 RPRD1A USP12 KRT33B SFRP4 MRC1 SGCE STRBP CARD11 ALDH1A1 KRT13 ALB CALB2 MYO18A TPM2 ADA2 MEX3A SERPINC1 MICALL2 CKS2 PALM3 DNAAF4 PDLIM5 ZNF507 DNAI4 AOX1 SFTPD ESR1 ADH1C APOA1 APOA2 VWA2 ENO2 C9 ARHGAP24 SPOCK2 UBL3 SPARC A1BG EEIG1 CP ITIH3 SLC16A6 DPP4 STMN1 APCS FAM3D FCN3 CMTR2 VANGL2 ACCS CTSS MYH14 CCNB1 OSBPL7 SLC34A2 CORO2B HAT1 PRXL2A LTBP4 INF2 PLS3 DOCK5 VIT PRODH H1-3 CARD16 RASEF MGARP UNC79 FILIP1L DTHD1 A2M CTIF NUP210 PPL HMGA2 KNG1 PGLYRP2 BCL2L14 FHL2 ADGRE3 MYEF2 SELL ACTA2 VILL C5 PRELP HRG FRY WIPF3 STARD10 SH2D3A ANKRD22 SELENOM AGT SPC24 CEACAM6 PALM NECAB2 FLT4 HSD17B2 SEPTIN4 SYTL4 PROS1 ITGB8 VSIG2 CDK6 BACE2 ESRP1 C1QA WDCP C4B TBXAS1 AQP1 CA9 FMO1 ITGA2 TF FEN1 SGSM3 CDH6 COXFA4L3 ABCC5 EFEMP2 CBX3 ZNF687 ETHE1 LYPLAL1 L3HYPDH GINS3 RNASE1 S100P C8B SELENOP CSTA C11orf96 APOM AKR7A3 F12 SMAD3 MAT1A FLNB CCDC158 BCHE KANK3 ESCO2 PLCL1 MCM6 GPX3 ACE2 CNDP1 CD36 LLPH UBE2T HLA-DQA2 PLEKHA6 ANTXR1 MGLL MAP2K6 CFHR2 KALRN PODXL C7 SLC44A4 ANXA4 CAV2 E2F3 VCAM1 TESC C8A C3 STARD4 C6 BRIP1 FUT4 CACNA2D1 VNN1 S100A6 PAX8 PPM1H SLC39A14 MAN1A1 GFPT1 FRK NRP1 AIFM1 ANTXR2 TTC38 ALDOB NACA WT1 GCNT3 CYP2S1 CAPN9 IL18 CCL14 AP1S3 S100A14 XDH VIL1 MDC1 RPL29 SERPINA6 SUV39H2 PLEC ADRA2A CMPK1 CEP78 ERBB4 DSE CLIC3 HAAO FBP2 THBS2 RNASE4 PACSIN1 CPS1 SMARCC1 CFHR1 CXXC5 SYNPO2 HPR MST1 MCM3 ORM1 POF1B FETUB SERPINA7 CFI MSH6 PIPOX MGAT3 S100A1 PTPRH SMIM22 TSPAN8 SRSF3 EPS8 RAB27A CCN4 PLBD1 MUC5AC SERPINF2 AZGP1 OGN EFHC2 SPTBN2 NFASC THY1 PSIP1 SFRP1 B3GNT3 KLKB1 MCM2 CIB1 RNF115 CA13 MYLK3 AFM PZP GAP43 PDZD4 SHBG GPRC5A CRACR2A ITIH4 APOH MUC5B F2 ENTPD5 OR14I1 TMEM176B CNRIP1 SNX18 C3AR1 PLCXD3 TDRD12 MECOM FAM114A1 CAPS HEPH CA2 TNXB ANP32E GPC6 ATRN CRYL1 CFAP157 VSIG4 EEF1AKMT4 ARVCF FOLR2 ANXA2 ANKRD36C SPINK5 F9 NRCAM KATNAL1 CALD1 CFP SQOR CMBL UBE2E1 ME1 UST ACTN2 SAA4 PDGFRB CEACAM5 ALDH2 LOXL1 EHD2 ST6GALNAC1 CNN2 C2 PNMA8A PLD1 C10orf71 LRG1 ALPG CFB CAPN8 TRPV1 SSPN AEBP1 MICU1 LMO7 RCN3 PDE1A RAB27B BST1 PIK3AP1 CDK1 ARR3 ANPEP SDCBP2 NUCKS1 TGFB1I1 HTATIP2 NASP NOSTRIN SMOC2 NID2 F3 ANG MLPH RECK PDE1B NUAK2 ECHDC2 MAPRE2 NEXN SELP SEMA6A PCSK5 HMGN2 PCBP4 KIAA0513 DNMT3A ASF1B CFD MAOB SERPINE2 HSPA12A TOPBP1 PODN PRR15 C8G FA2H KCTD1 CPN1 PLA2G4A CYGB GALE PARPBP TNFSF13 UBN1 OAS2
Column: mmc2.xlsx-Table_S4-Unnamed_16

Paper: PMC12328698 (part 1 of 4)
